Paper: PMC4913984
Source: Rummagene, which extracts columns of genes from supplementary tables. Genes are given as human symbols even where the study used another organism, and not in the table's order.

Column: ndt-12-1389.nxml--Immunomodulators
Caption: t=3.81, P<0.05, TNF-alpha: t=3.05, P<0.05, IL-10: t=2.29, P<0.05, IL-4: t=3.43, P<0.05, IFN-gamma: t=2.88, P<0.05 (**Table 2**)  Comparison with control and patient groups: IL-1, IL-6, TNF-alpha, IL-10, IL-4, and IFN-gammaTIL-1T0T1T2IL-6TNF-alphaIL-10IL-4IFN-gamma
Genes (7): TNF IL4 IFNG IL6 IL1B TBXT IL10
